Paper: PMC11403994
Gene lists read by software from the paper's tables and supplementary files (Rummagene). Names were converted to human gene symbols, whatever the organism studied; row order is not kept.

Column: MO-020-D4MO00100A.nxml--Gene
Genes (11): BRAF ERBB2 MAPK1 MAPK3 MTOR PAK4 RANBP2 SOS1 SRC VCL XPO1

Column: MO-020-D4MO00100A.nxml--Kinase
Genes (7): CDK1 CDK5 EGFR MAP2K7 MAPK1 PRKD1 RICTOR
